Source: Rummagene, which extracts columns of genes from supplementary tables. Genes are given as human symbols even where the study used another organism, and not in the table's order.

Genes (28): CDKAL1, GCK, ADCY5, IGF1, GCKR, GLIS3, C2CD4B, SLC30A8, SLC2A2, CRY2, MTNR1B, MADD, G6PC2, FADS1, HHEX, TCF7L2, KCNQ1, IGF2BP2, SRR, KCNJ11, ZMAT4, ADAMTS9, JAZF1, FTO, THADA, PTPRD, PROX1, ADRA2A
Column: v1.xml-Table_5-Reported_gene

Paper: PMC5502543
